Paper: PMC11364535
Gene lists read by software from the paper's tables and supplementary files (Rummagene). Names were converted to human gene symbols, whatever the organism studied; row order is not kept.

Column: 41598_2024_Article_71156.nxml-Table_4-Horizontal_displacement; 41598_2024_Article_71156.nxml-Table_4-Vertical_displacement; 41598_2024_Article_71156.nxml-Table_9-Horizontal_displacement_X; 41598_2024_Article_71156.nxml-Table_9-Horizontal_displacement_Y; 41598_2024_Article_71156.nxml-Table_9-Vertical_displacement
Genes (6): BAG6 C6orf47 CLIC1 GPANK1 NR2C2 TNFRSF6B
